Paper: PMC8901483
Gene lists read by software from the paper's tables and supplementary files (Rummagene). Names were converted to human gene symbols, whatever the organism studied; row order is not kept.

Column: DataSheet1.docx-0-Gene
Caption: Click here for additional data file
Genes (34): ABCA1, ABCB1, ABCG1, ABCG2, CDH11, ENG, ERVW-1, MUC1, SLC11A2, SLC15A1, SLC15A2, SLC19A1, SLC19A2, SLC19A3, SLC1A2, SLC1A3, SLC2A1, SLC38A1, SLC38A2, SLC39A14, SLC39A8, SLC3A1, SLC3A2, SLC40A1, SLC43A1, SLC43A2, SLC7A1, SLC7A11, SLC7A5, SLC7A6, SLC7A7, SLC7A8, SLC7A9, YWHAZ

Column: fcell-10-820286.nxml--Transporter_family
Caption: several ABC and SLC transporters have been described in the placenta (for summary see **Table 1**)  Overview of key placental ABC and SLC transport systems with associated genes and gene products, evaluated in the studyABCA1ABCG1ABCB1BCRPSLC2A1SLC19A1SLC19A2THTR2SLC11A2SLC39A8ZIP14, LZT-Hs4FPN1SLC15A1PEPT2SLC1A2GLAST, EAAT1xCTSLC38A1SNAT2SLC7A5LAT2LAT3LAT4SLC7A1y+LAT2y+LAT1b0,+ATSLC3A14F2hc
Genes (16): ABCG1, ABCG2, SLC15A2, SLC19A3, SLC1A3, SLC38A2, SLC39A14, SLC3A2, SLC40A1, SLC43A1, SLC43A2, SLC7A11, SLC7A6, SLC7A7, SLC7A8, SLC7A9

Column: fcell-10-820286.nxml--Gene_name
Genes (22): ABCA1, ABCB1, ABCG1, ABCG2, LAT2, SLC11A2, SLC15A1, SLC15A2, SLC19A1, SLC19A2, SLC19A3, SLC1A2, SLC2A1, SLC38A1, SLC38A2, SLC39A8, SLC3A1, SLC40A1, SLC43A2, SLC7A1, SLC7A11, SLC7A5
